Paper: PMC11621272
Source: Rummagene, which extracts columns of genes from supplementary tables. Genes are given as human symbols even where the study used another organism, and not in the table's order.

Column: 12672_2024_1635_MOESM2_ESM.xlsx-S3-Unnamed_1
Genes (1094): AATF ABCC9 ACAD9 ACKR5 ACTG1 ACTR3 ACVR1C ACY1 ADAR ADGRF5 ADGRG4 ADGRL2 ADGRV1 ADM5 ADNP ADRM1 AHSP AIP AK1 AK2 AKAP14 AKAP8L AKT1 ALAD ALDH3B2 ALG10B ALG3 ALG8 ALK ALKBH8 AMZ2 ANG ANKLE2 ANKRD11 ANKRD17 ANKRD24 ANKRD46 ANKRD6 AP2S1 APH1A APLNR APMAP APOBEC2 APOO APRT AR ARF3 ARF6 ARHGAP11A ARHGAP21 ARHGAP5 ARHGEF18 ARID1A ARID2 ARID4A ARIH1 ARL14EPL ASH2L ASNSD1 ASXL2 ATF4 ATG13 ATG16L1 ATG3 ATG5 ATP5PF ATP6V0C ATP6V0E1 ATP6V1G3 ATP6V1H ATR ATXN2L ATXN7L2 AUP1 AURKA AURKB AVPR2 AXIN1 B2M B3GALT4 B3GAT3 B3GLCT BANK1 BARHL2 BATF2 BBX BCORL1 BECN1 BIRC2 BLCAP BLVRA BLVRB BMP8A BOLL BPNT1 BPTF BRAF BRD7 BRINP2 BRWD3 BTG2 BUD23 C12orf56 C1orf35 C3AR1 C5orf47 C6orf136 C6orf52 CA9 CACHD1 CALR CAPN11 CAPN8 CAPZA3 CARM1 CASK CASP7 CASP8 CASS4 CAT CBLB CBLL1 CBX4 CCDC134 CCDC137 CCDC187 CCKAR CCL1 CCL2 CCL23 CCL24 CCL27 CCNA2 CCNC CCNDBP1 CCP110 CCR2 CCR7 CCR9 CCS CD274 CD36 CD44 CD47 CD58 CDC7 CDC73 CDK12 CDK2 CDK20 CDK3 CDK5 CDK9 CDKL3 CDKN1A CDKN2A CDKN2C CEACAM6 CEBPG CENPC CENPF CENPQ CEP57L1 CETN1 CFAP73 CFAP92 CFDP1 CFLAR CHCHD7 CHD8 CHIC2 CHMP5 CHRAC1 CHTF8 CIC CKMT1B CKS1B CLDN22 CLPSL2 CMIP CMTM6 CNOT11 CNOT8 CNTD1 CNTN6 COCH COG8 COL17A1 COL23A1 CPSF4 CPSF7 CR1L CR2 CRCP CREB1 CREB3L2 CRKL CRLF3 CROCC CRTC1 CRTC3 CRYGC CS CTBP1 CTNNA1 CTPS1 CUL5 CWC22 CWC27 CWF19L1 CXCL3 CXCL8 CXCL9 CXCR3 CXXC1 CYB5R2 CYLD CYP2A7 CYP4F11 DBP DCAKD DDI2 DDX20 DDX42 DERL2 DGKA DGKZ DHH DHRS4L2 DLST DMAC1 DNAJA2 DNAJC5 DNASE1L3 DNTTIP2 DOK7 DPF2 DPM2 DPPA5 DRICH1 DSCC1 DTX3L DUSP6 DYRK1A DYRK3 E2F1 EDEM2 EDEM3 EEF1B2 EEF2 EEFSEC EGR2 EI24 EIF2AK2 EIF2AK3 EIF2AK4 EIF2S1 EIF3D EIF3L EIF4H ELAVL1 ELMO2 ELOA ELP2 ELP4 ELP5 ENPP2 ENTPD1 ENTPD6 EPC1 EPG5 EPHA8 EPS15L1 EQTN ERAP1 ERBB2 ERBIN ERH ERI1 ERO1A EVPL EXOC7 F10 F11R FADD FAM170B FAM234B FAM47C FAM53B FAM86B1 FARSA FARSB FAXC FBRS FCHO2 FFAR2 FGF12 FGFR2 FGFR4 FHOD3 FIP1L1 FIS1 FITM2 FLCN FLOT2 FNBP4 FOXB1 FOXM1 FOXO3 FSD1 FSHB FURIN FYN FZD3 FZD4 GABPA GABPB1 GABRB3 GALE GALNT15 GCG GHRHR GIGYF2 GLIPR1L2 GMIP GML GNA11 GNB2 GNE GNG12 GNL2 GNRH1 GOSR1 GOSR2 GPAA1 GPBP1L1 GPI GPN1 GPR31 GPR34 GPSM3 GPX1 GPX4 GPX8 GRAMD1B GRK5 GRK6 GRM4 GRM6 GRSF1 GSK3B GSS GTF2H1 GTF2H5 GTF2I GTPBP3 GUCY2C H1-1 H2AC13 H2AC6 H2AZ1 H2BC17 H3-3A HAGH HAPSTR1 HCK HCLS1 HDAC5 HECTD2 HES7 HGSNAT HINT1 HIPK1 HIPK2 HIVEP1 HLA-A HLA-E HLA-F HNRNPAB HNRNPF HNRNPH1 HOXC11 HSD17B10 HSD17B12 HSD17B13 HSD17B4 HSP90B1 HSPA13 HTR1D IARS1 ICAM1 ICE1 ICOSLG IFNA8 IFNAR1 IFNAR2 IFNGR1 IFNGR2 IFTAP IGSF11 IKBKB IKBKE IKBKG ILK ILRUN IMPG1 INCENP INPP4B INPP5B INSR INTS10 IPMK IPO11 IPO13 IQSEC1 IRAK3 IREB2 IRF1 IRF2 IRGM ITGAV ITPK1 ITPR3 JAK1 JAK2 JMJD6 JUN KANSL1 KANSL1L KANSL2 KASH5 KCNH8 KCNK5 KCNMA1 KCNRG KCTD2 KCTD5 KDM1A KDM5A KEAP1 KHDRBS1 KIAA0586 KIF11 KIF20B KIF3A KIRREL1 KLF2 KMT2B KMT2C KMT2D KPNA1 KRIT1 KRT37 KRTAP23-1 KRTAP24-1 KRTAP5-1 LAIR1 LAMB1 LAMTOR1 LAMTOR4 LAMTOR5 LARP4 LATS2 LBR LCE1A LDLRAD3 LEF1 LEMD2 LILRA1 LILRA3 LIMA1 LIMD1 LINGO3 LMAN2 LMBR1L LMTK2 LPCAT2 LRFN3 LRP10 LRRC8A LRRN3 LRRTM4 LRTM2 LSM12 LTA4H LUZP4 LYPD1 LZTR1 MAD2L1 MADCAM1 MAEA MAGEC3 MAJIN MAN2A1 MAP2K2 MAP2K3 MAP2K5 MAP3K1 MAP3K5 MAP4K2 MAP7D3 MAPKAP1 MARCKSL1 MAST2 MAT2B MATR3 MAU2 MBNL1 MBNL2 MBTPS2 MC1R MCL1 MCM10 MDFIC MED12 MED13 MED16 MED19 MED22 MED23 MED24 MED7 MEGF8 MEIOC MEMO1 MEN1 MET MICAL2 MIPOL1 MITF MLANA MLEC MLF1 MLYCD MOGS MPG MPLKIP MPP3 MPRIP MRPL14 MRPS21 MSH2 MSN MSRB1 MT1B MTCH1 MTMR11 MUC1 MYC MYF6 MYH9 MYLIP MYLK MYO1B N4BP1 NAA30 NADK NAMPT NANS NAPG NAT14 NCBP2 NCKAP1 NCSTN NEK11 NEK2 NELFB NELFE NEURL3 NF1 NF2 NFIC NFIX NHLRC3 NHLRC4 NID2 NIFK NIP7 NIPBL NKX6-3 NLGN3 NLK NLN NLRC5 NME2 NME5 NME7 NMT2 NOP53 NPRL2 NPRL3 NPTXR NR2F6 NR4A3 NRBF2 NSDHL NT5C2 NUAK2 NUDCD2 NUDT11 NUDT5 NUP93 OBSCN ODAD3 ODC1 OIP5 OPCML OPRK1 OPRPN OR1D4 OR1F1 OR1G1 OR2A14 OR2J2 OR3A2 OR51Q1 OR52I2 OR5B3 OR6Y1 ORM1 OS9 OSGEPL1 OTC OTOA OTULIN P2RY11 PADI4 PAK1IP1 PAK2 PAM16 PAOX PARN PAX3 PBRM1 PCBP2 PCDHB7 PCGF6 PCIF1 PCP4 PDE7A PDIA3 PDP1 PDZK1IP1 PFKFB3 PFKL PHF1 PHF12 PICALM PIGK PIGS PIGU PIH1D1 PIK3C3 PIK3CA PIP5K1C PITX2 PKD1 PLA2G4B PLD3 PLPP2 PMAIP1 PMEL PODN PON2 POU1F1 POU2F1 PPARD PPCS PPIP5K2 PPM1G PPM1J PPM1L PPP1CB PPP1R15A PPP1R8 PPP2R1A PPP2R2D PPP2R3C PPP3CC PPP3R1 PPP4C PPP4R2 PRDM10 PRDX1 PRG2 PRKAB2 PRKCQ PRKD2 PRMT2 PRMT7 PROM2 PRPF40A PRRC2A PRSS23 PRTN3 PSENEN PSMA6 PSMB3 PSMB5 PSMB8 PSMC2 PSMC4 PSMD14 PSME1 PSME2 PSORS1C1 PSTPIP2 PTAR1 PTF1A PTGER4 PTK7 PTPN1 PTPN11 PTPN14 PTPN2 PTPRQ PUS7L QKI RAB13 RAB1A RAB25 RAB7A RAD1 RAD21 RAD51D RAET1L RAF1 RALGDS RARG RARS2 RASA2 RBBP4 RBBP5 RBCK1 RBIS RBKS RBM18 RBM34 RCE1 RCOR1 RECQL4 RELA RER1 RFPL4B RFX6 RFXANK RFXAP RGMB RGP1 RHBDL2 RIPK1 RIPK2 RMP64 RND2 RNF146 RNF20 RNF31 RNF38 RNF39 RNPS1 ROBO1 ROCK1 ROM1 ROPN1 RPAP2 RPL10 RPL10A RPL13 RPL15 RPL18 RPL18A RPL21 RPL22L1 RPL23 RPL23A RPL24 RPL3 RPL34 RPL35A RPL38 RPL7A RPL8 RPL9 RPLP0 RPLP1 RPP25L RPS10 RPS19 RPS29 RPS6KB1 RPTOR RRAGA RRP36 RRS1 RSF1 RSPH1 RTF1 RUNX1T1 RWDD1 S100G SAFB SAMD15 SBF1 SCAMP2 SCD SCMH1 SCRIB SCYL1 SEC11C SEC22A SEC23B SEC61A1 SEL1L SELENOT SEMA4D SEMA6B SEMA7A SENP1 SEPHS1 SEPSECS SEPTIN3 SERPINB9 SETD2 SETD9 SETDB1 SFTPA2 SGMS2 SHISA4 SKA3 SLC12A2 SLC1A5 SLC1A7 SLC23A3 SLC25A51 SLC2A1 SLC2A3 SLC33A1 SLC35A1 SLC4A10 SLC4A7 SLC5A9 SLC7A11 SLITRK4 SMAD2 SMARCA4 SMARCA5 SMARCB1 SMARCE1 SMC3 SMG1 SMIM29 SNAPIN SNRPE SOAT2 SOCS1 SOCS3 SOD2 SOX10 SOX11 SOX4 SP1 SPAG1 SPATA2 SPDEF SPEN SPMIP4 SPNS1 SPOP SPPL2C SPRED1 SPRY4 SPTLC1 SPTLC2 SQSTM1 SRP19 SRP54 SRP9 SRPK1 SRPRA SRRD SSU72 ST18 STAM STAT1 STAT2 STAT3 STEEP1 STK11 STK17B STK36 STK38 STK40 STRADA STRN4 STUB1 STX17 STYXL1 SUGP2 SULT1A1 SULT1A3 SULT1E1 SULT6B1 SUPT4H1 SUPT6H SV2B SWI5 SYNPO SYTL2 SYVN1 TAAR8 TAAR9 TACC3 TACR2 TAF1 TAF1L TAF3 TAF5 TAF7 TAF8 TAP1 TAP2 TAPBP TAPBPL TARS1 TBC1D10B TBC1D22A TBK1 TBL1X TBP TBXAS1 TCAF1 TCEA1 TCEAL7 TCF24 TCHHL1 TCOF1 TEAD1 TEN1 TERT TEX35 TFRC TGFBR1 TGIF1 TGIF2 TGIF2LX TIAL1 TIMP1 TIPARP TK1 TK2 TLCD1 TLR10 TLR5 TM2D1 TM2D3 TM4SF1 TMC3 TMED10 TMED2 TMED5 TMEM127 TMEM134 TMEM14C TMEM165 TMEM209 TMEM230 TMEM41B TMX2 TNFRSF12A TNFSF9 TNIK TNK1 TOMM6 TOPAZ1 TOR1AIP1 TP53TG5 TPST2 TRAF1 TRAF2 TRAF3 TRAF6 TRAK1 TREX1 TRHDE TRIM23 TRIP11 TRIP13 TRPM7 TSC1 TSC2 TSLIG3B TSR1 TSSK2 TSTD2 TTC33 TTLL5 TTPAL TUBB2B TVP23B TXNDC15 TXNL4A U2SURP UBA6 UBE2A UBE2G2 UBE2H UBE2J1 UBE2J2 UBE2K UBE2N UBE2R2 UBL5 UBQLN1 UBR4 UBR5 UBTD1 UCKL1 UGGT1 UGP2 UNC50 UNC79 UQCC2 URI1 USP10 USP18 USP19 USP22 USP24 USP31 UXS1 VAMP7 VAPA VGLL4 VHL VN1R1 VN1R4 VPS11 VPS16 VPS26C VPS29 VPS33A VPS37D VPS4B VPS8 WAC WDR20 WDR24 WDR26 WDR33 WDR4 WDR48 WDR74 WNK1 WNT10B WWTR1 XPNPEP1 XRCC1 XRCC2 XRCC4 XRCC5 XRN1 XYLB YES1 YLPM1 YPEL2 YPEL5 YWHAZ YY1 ZBED8 ZC3H12C ZC3H18 ZC3HAV1 ZFAND6 ZFYVE28 ZKSCAN2 ZNF124 ZNF148 ZNF154 ZNF281 ZNF415 ZNF430 ZNF433 ZNF473 ZNF519 ZNF561 ZNF566 ZNF619 ZNF676 ZNF689 ZNF716 ZNF728 ZNF827 ZNF850 ZSCAN18

Column: 12672_2024_1635_MOESM2_ESM.xlsx-S4-Table_S4_GSTKKs_with_potential_prognostic_value
Genes (61): ALG8 BARHL2 BATF2 C1orf35 CCNDBP1 CCR7 CCR9 CDK5 COL23A1 CRCP CXCL9 DERL2 EGR2 ERBB2 FAM234B FZD3 GALNT15 HES7 IQSEC1 LAMTOR5 LATS2 LINGO3 LMTK2 LTA4H MAN2A1 MED19 MRPL14 MYC OR1G1 PAK1IP1 PDP1 PIGS PKD1 PPP1R15A PTPN2 QKI RAD51D RARG RFPL4B ROPN1 RPL23 RUNX1T1 SBF1 SLC4A10 SLC7A11 SPEN SRP9 STAT1 STRN4 SUPT6H TBC1D22A TBP TEAD1 TOPAZ1 UBL5 UBR5 URI1 USP18 XRCC2 ZFYVE28 ZNF148

Column: 12672_2024_1635_MOESM2_ESM.xlsx-S5-Table_S5_The_signature_genes_for_NTP_analysis
Genes (960): ABCA2 ABHD2 ABI3 ABL1 ABLIM1 ACP3 ACP5 ACY3 ADAM33 ADAMDEC1 ADAMTS9 ADCY6 ADGRA2 ADGRG2 ADRA2A AEBP1 AFAP1L2 AFDN AGAP1 AGRN AHDC1 AHNAK AHNAK2 AIF1 AIM2 AKAP12 ALDH1A2 ALOX5 ALOX5AP ALPP ALS2CL AMOT AMOTL1 AMOTL2 ANAPC11 ANGPTL2 ANKRD22 ANKRD52 ANO1 ANTXR1 AOAH APBB1IP APOA1 APOBEC3A APOBEC3D APOBEC3G APOBEC3H APOC1 APOE APOL1 APOL2 APOL3 APOL6 APP ARHGAP23 ARHGAP35 ARHGAP9 ARHGDIB ARHGEF17 ARID1A ARNT2 ASAP2 ASPNAT ATP11A ATP5F1E ATP5MC1 ATP5ME ATP5MF ATP5MG ATP5MJ ATP5MK ATP5PD ATP9A ATXN1L B2M B4GALNT4 BATF BATF2 BCL2A1 BCL9L BCORL1 BGN BIN2 BLOC1S1 BLTP2 BOC BOLA3 BRD3 BST1 BST2 BTN3A3 C12orf57 C19orf53 C19orf81 C1QA C1QB C1QC C1orf162 C1orf53 C2 C2CD4B C3 C3AR1 C7 CACNG4 CAD CALHM6 CARD11 CARD16 CASP1 CASTOR2 CAVIN1 CBR3 CBX6 CCDC167 CCDC9B CCL13 CCL19 CCL2 CCL4 CCL4L2 CCL5 CCL7 CCL8 CCN1 CCN2 CCN4 CCND1 CCND2 CCR1 CCR5 CCR7 CD14 CD163 CD2 CD22 CD247 CD27 CD274 CD300LF CD37 CD38 CD3D CD3E CD3G CD4 CD48 CD5 CD52 CD53 CD69 CD7 CD74 CD79A CD86 CD8A CD96 CDH11 CDKN3 CDON CEACAM1 CELSR1 CELSR2 CEMIP CENPX CFAP144 CFAP276 CFB CHD3 CHD6 CHI3L1 CHODL CHST15 CHST3 CIC CIITA CILP CILP2 CIMAP1B CKS2 CLCN6 CLDN10 CLEC4A CLEC4E CLEC7A CLIP2 CMPK2 CMTM4 CNFN CNOT1 COA6 COL14A1 COL16A1 COL18A1 COL1A1 COL1A2 COL26A1 COL27A1 COL3A1 COL5A1 COL5A2 COL6A1 COL6A2 COL6A3 COL7A1 COL8A1 COL8A2 COMMD6 COMP COPS9 CORO1A CORO2B COX17 COX5B COX6A1 COX6B1 COX7A2 COX7B COX7C COX8A COXFA4 COXFA4L3 CP CRABP1 CRB2 CREBBP CSAG3 CSF1 CSF1R CSPG4 CST7 CTLA4 CTSS CTSW CXCL10 CXCL11 CXCL13 CXCL17 CXCL9 CXCR3 CXCR6 CYBB CYP2J2 CYP4B1 CYTH4 CYTIP DAB2IP DAPP1 DCHS1 DDR2 DDX60 DEFB1 DEFB126 DKK3 DLG5 DMKN DNPH1 DOCK1 DOCK6 DOK2 DPM3 DPY30 DPYSL3 DTX4 DYNC1LI2 EBF4 EBI3 ECEL1 EDC4 EGR1 EGR2 EGR3 EHD2 EIF4EBP1 EIF4G3 ELN ELOB EMILIN1 EP400 EPB41 EPHA2 EPHB4 EPPK1 EPSTI1 ERC1 ETV7 EVC EVI2B EYA4 F13A1 FABP6 FAM168B FARP1 FASLG FAU FAXDC2 FBLN2 FBN1 FBN3 FBXL7 FBXO11 FBXO41 FCER1G FCGBP FCGR1A FCGR2A FCGR3A FDX2 FERMT3 FGFR3 FGFRL1 FGL2 FLNA FLNB FLNC FMC1 FMOD FN1 FNDC1 FOS FOSB FOXK1 FOXP3 FPR3 FYB1 GADD45GIP1 GAL GAL3ST2 GARRE1 GBP1 GBP2 GBP4 GBP5 GCN1 GIGYF1 GIMAP2 GIMAP4 GIMAP6 GIMAP7 GLI2 GLI3 GLIS2 GMFG GNLY GOLGA3 GPC1 GPC6 GPR153 GPR15LG GPR171 GPR183 GPR65 GPR84 GPSM3 GPX3 GREB1 GRIK5 GSDMC GTF2I GZMA GZMB GZMH GZMK GZMM H1-5 H2AC20 H2AC21 H2AC8 H2BC10 H2BC9 H3C11 H3C7 H4C11 H4C13 H4C2 H4C3 H4C4 H4C6 H6PD HAVCR2 HBQ1 HCFC1 HCK HCLS1 HCST HDAC4 HECTD4 HEG1 HERC5 HERC6 HIF3A HIGD2A HIVEP2 HLA-A HLA-B HLA-C HLA-DMA HLA-DMB HLA-DOA HLA-DOB HLA-DPA1 HLA-DPB1 HLA-DQA1 HLA-DQA2 HLA-DQB1 HLA-DQB2 HLA-DRA HLA-DRB1 HLA-DRB5 HLA-E HLA-F HLA-G HOXD1 HP HSPE1 HSPG2 HTR3A ICOS IDO1 IFFO2 IFI16 IFI27 IFI35 IFI44 IFI44L IFI6 IFIH1 IFIT1 IFIT2 IFIT3 IFITM1 IGF1R IGF2 IGF2R IGFBP5 IGLL5 IGLON5 IGSF6 IL10RA IL12RB1 IL15 IL15RA IL18BP IL21R IL2RB IL2RG IL4I1 IQCN IQSEC1 IRF1 IRF7 IRGQ IRS1 ISG15 ISG20 ISM1 ITGAL ITGB2 ITGB4 ITPR3 JCAD JCHAIN JRK KCNC3 KCNJ12 KDM6B KIF1A KIF1B KIF26B KIRREL1 KLF13 KLHDC7B KLRB1 KMT2B KMT2D KSR1 L1CAM LAG3 LAIR1 LAMA5 LAMB1 LAMB3 LAMP3 LAMP5 LAMTOR4 LAMTOR5 LAP3 LAPTM5 LCK LCN2 LCP1 LCP2 LENG8 LGALS7B LGALS9 LHX1 LILRB1 LILRB2 LILRB4 LKAAEAR1 LMOD1 LMTK2 LPIN3 LRATD1 LRG1 LRP1 LRP4 LRRC15 LRRC25 LRRC32 LSM7 LSP1 LST1 LTA LTB LTBP2 LTBP4 LUZP1 LY86 LY96 LYZ MAGEA11 MAML3 MARVELD1 MCM3AP MED1 MED13L MEGF8 MFAP4 MGAT3 MGAT5 MICB MIF MLLT6 MLXIP MMP14 MMP2 MMP9 MNDA MORN2 MPEG1 MPRIP MRC2 MRPL12 MRPL36 MRPL51 MRPL52 MRPL57 MRPS21 MRPS33 MS4A4A MS4A6A MSR1 MT1G MT1H MT1M MT2A MT3 MTCL2 MTLN MTOR MUC5B MX1 MXRA5 MXRA8 MYH10 MYL11 MYL6B MYO15B MYO18A MYO9B MYRF MZB1 NAA38 NACAD NBEAL2 NCF1 NCF4 NCKAP1L NCOR2 NDST1 NDUFA1 NDUFA11 NDUFA13 NDUFA2 NDUFA3 NDUFA7 NDUFAF8 NDUFB1 NDUFB2 NDUFB3 NDUFB4 NDUFB7 NDUFB8 NDUFB9 NDUFC1 NDUFC2 NDUFS5 NDUFS6 NDUFS8 NENF NFAT5 NFIX NICOL1 NID1 NID2 NISCH NKG7 NLGN2 NLRC5 NME1 NOP10 NOTCH1 NOTCH3 NR2C2 NR2F1 NR4A1 NRP2 NT5C2 NUAK1 NUPR2 OAS1 OAS2 OAS3 OASL OLFML2A OLR1 OR2I1 OST4 P2RY10 P2RY13 P3H2 P3H3 PAGE2 PALLD PARP14 PARP9 PCDHGC3 PCNT PCP4 PCSK1N PDCD1 PDCD1LG2 PDCL2 PDGFRB PDPN PDZK1IP1 PER3 PET100 PEX39 PFDN4 PFDN5 PFKFB3 PHF2 PHLDB1 PHRF1 PIANP PIEZO1 PIGR PKD1 PLA2G2D PLAAT4 PLAC1 PLCG1 PLEC PLEK PLEKHA7 PLEKHG2 PLEKHG4B PLSCR1 PLXNA1 PLXNA4 PLXNB1 PLXND1 PNMA2 PNMA8A PODN PODXL POGZ POLR2A POLR2I POLR2J POLR2L POM121 POM121C POMK PPL PRELP PRF1 PROSER3 PRR12 PRSS1 PRSS2 PSMA2 PSMB10 PSMB8 PSMB9 PTAFR PTGIS PTPN7 PTPRC PTPRS PTPRU PTRHD1 PTTG1 PXDN PXN PYURF RAB11FIP1 RAC2 RAI1 RAPGEF1 RASA3 RASAL3 RBX1 RCOR2 RERE RGS1 RIGI RNASE6 RNF169 RNF181 ROMO1 RPL18A RPL24 RPL26 RPL27 RPL27A RPL31 RPL32 RPL34 RPL35 RPL35A RPL36 RPL36A RPL37 RPL37A RPL38 RPL39 RPLP1 RPLP2 RPS10 RPS11 RPS13 RPS14 RPS17 RPS18 RPS19 RPS20 RPS21 RPS25 RPS26 RPS27 RPS27A RPS28 RPS29 RPS6KA2 RPS7 RSAD2 RTL6 RTP4 RUSC2 S100A9 S1PR4 SALL2 SAMD4B SAMD9 SAMD9L SAMSN1 SASH3 SBF1 SCGB1A1 SCGB1D2 SCGB2A1 SDK1 SDS SEC16A SEC24C SEC61G SECTM1 SELL SELPLG SERF2 SERPINA1 SERPINE1 SETD1B SFRP4 SFTA2 SH2D1A SH3BP4 SH3PXD2A SH3PXD2B SH3RF3 SHANK1 SIGLEC1 SIGLEC10 SIGLEC14 SIPA1L2 SIPA1L3 SIRPG SIT1 SKI SLA2 SLAMF6 SLAMF7 SLAMF8 SLC15A3 SLC23A2 SLC25A25 SLC35E2B SLC5A1 SLC7A1 SLIRP SLIT3 SMG6 SMIM22 SMIM26 SMOC2 SNCG SNED1 SNRPD2 SNRPE SNRPF SNRPG SNX20 SOCS1 SOCS7 SORCS2 SOX18 SPEG SPEN SPI1 SPMIP6 SPOCK2 SPTBN1 SPTBN2 SQOR SRGN SRRM2 SSC5D SSR4 ST6GAL2 STAG1 STAT1 STK36 STX11 SULF2 SYNGAP1 TAGAP TAP1 TAP2 TBC1D14 TCF7L1 TEAD1 TEKTIP1 TENM4 TET3 TFCP2L1 TFEC TGOLN2 TIMM8B TIMP2 TIMP3 TIPE2 TMA7 TMEM150B TMEM160 TMEM256 TMEM258 TMSB10 TMSB15A TNC TNFRSF17 TNFRSF18 TNFRSF19 TNFSF10 TNFSF13B TNNC1 TNRC18 TNS1 TNS3 TOM1L2 TP53BP1 TREM2 TRIM22 TRIO TRMT112 TRO TRRAP TSPAN18 TSTD2 TUB TUBB2B TXNDC17 TYMP TYROBP TZMP1 UBD UBE2C UBE2L6 UBE2T UBL5 UBR4 ULK1 UNC5B UQCC2 UQCC3 UQCR10 UQCR11 UQCRH UQCRQ USP18 USP22 USP34 USP54 UXT VAMP5 VANGL2 VAV2 VAV3 VGLL4 VSIG4 VSTM2L VTCN1 VWA2 WARS1 WAS WDR6 WDR81 WFDC2 WNK1 WNK2 WNT10A WNT11 WNT9A XCL2 ZBP1 ZBTB4 ZBTB40 ZBTB47 ZC3H7B ZCCHC14 ZCCHC24 ZMIZ1 ZNF219 ZNF316 ZNF423 ZNF445 ZNF462 ZNF469 ZNF512B ZNF532 ZNF608 ZNF609 ZNF629 ZNF683 ZNF770 ZNF853 ZSWIM8 ZSWIM9
